Paper: PMC7111708
Gene lists read by software from the paper's tables and supplementary files (Rummagene). Names were converted to human gene symbols, whatever the organism studied; row order is not kept.

Column: main.nxml--Gene_name
Caption: siRNA were synthesized by GenePharma (Shanghai, China), and the target sequences are listed in **Table 2**  Short interfering RNA target sequencesRIG-IMDA5MyD88TRIFMAVSSTING
Genes (5): STING1, RIGI, TICAM1, IFIH1, MAVS
